Paper: PMC8577478
Source: Rummagene, which extracts columns of genes from supplementary tables. Genes are given as human symbols even where the study used another organism, and not in the table's order.

Column: v1.xml-Table_2-Gene
Genes (12): IL23A IL6 IL17C S100A9 CCL20 CXCL8 BCL2 S100A12 S100A7 IL36G S100A8 CSF3
